Gene lists read by software from the paper's tables and supplementary files (Rummagene). Names were converted to human gene symbols, whatever the organism studied; row order is not kept.

Genes (23): ATF7IP2 CRISPLD2 FGFR3 EPHA4 ADRB2 NEFM RASD1 NPTX1 INA SIK1 FAM222A ABTB2 ULBP1 THBD FOS ERO1B NPTX2 SNAI1 SORBS1 GADD45G DLL1 CBX4 TNFRSF10D
Column: JVI.01399-20-sd006.xlsx-orange_cluster-Unnamed_1
Caption: Supplemental file 9

Genes (202): YOD1 RNF11 USP37 BRAF ZNF484 MRPS30 ASB7 SESN2 DNAJB9 METAP2 KANSL2 NCOA3 LACC1 ZNF778 ARFIP1 THAP1 BLZF1 CCDC43 RICTOR ZFAND2A YES1 CALM1 ZNF804A MED4 YME1L1 ZNF627 EIF2AK3 ZNF267 COPS2 CCDC59 CBLL1 FAM107B RNF2 RC3H1 HSPH1 DEPDC1B MSL2 AREL1 TMCO1 CDC73 SDHB SPTY2D1 ARK2N COG5 CD2AP TSLIG2 ESF1 NDFIP2 GCC2 SLC31A2 EIF3F ILRUN RBM25 CPEB4 DNAJC3 BLTP3B FER TRPM7 ZNF383 MIMS1 PARD3B TOX4 TGFBR3 NEGR1 MIER3 PTP4A1 ACBD5 NLGN4Y MTF2 MCU LEMD3 TFRC CHCHD3 COMMD10 SNRPF SESN1 CCDC32 TNFAIP3 RAB1A PELI2 BBX RNMT RFX7 ZNF264 VAMP7 EIF3H PLK2 DGKH SMG7 ZNF829 SLMAP NOL11 KITLG KRR1 DYRK1A NCOA1 GNL3 CCDC186 HSDL2 RNF144B PFDN1 TMEM242 GRPEL1 PNPT1 CDC25A NOL10 ARHGAP18 RFK BZW2 SLC25A30 DIPK2A IKZF5 SPRTN USP38 LIN54 SYAP1 HAPSTR1 RGL1 SRSF3 MICU1 MED13 TBC1D12 DIS3 GDAP2 IPO7 SLC71A2 DDIT3 NAA15 RPS12 GNAQ ZNF292 SPCS2 GPC6 SERBP1 PAPOLG DDX3X DBT ABHD13 ODC1 SMAD2 ATAD1 SLC25A25 CUL5 ZBTB10 PTPRK CHD1 HBP1 RBMS3 POLR1F ASXL2 ADPRM PPP1R8 ATL1 SRFBP1 BET1 GEM ZNF622 TIGAR CHMP5 SRSF6 RBPJ ATF6 CDC40 TENT5A SMNDC1 WWP1 FOXO3 NUFIP2 PSMD12 UTP15 KDM7A TYW2 OAS3 NAA25 SPATA2 RLF PPARA DBR1 PRPF38A ZMAT3 DIAPH2 SGMS2 LARP4 DLL4 TGS1 TOR1AIP1 PIN4 ZNF37A MAGI3 SPRING1 DUSP5 XPR1 CGRRF1 RAPH1 NAMPT ELF1 DPYD PLCB1 ARRDC3 EIF5 UQCRC2 PRKG1
Column: JVI.01399-20-sd006.xlsx-red_cluster-S6_Dataset_B_log2_fold-changes_for_red_upregulated_cluster_Fold-changes_are_color-coded_in_shades_of_red_log2_fold-change_0_and_blue_log2_fold-change_0; JVI.01399-20-sd006.xlsx-red_cluster-Unnamed_1
Caption: Supplemental file 9

Genes (57): ACADSB RPAP2 KLHL15 PCSK5 SLC25A26 RTL5 CD83 LYRM4 PPP1R2 PPM1L SLC9A1 ABCC5 CSTF3 GSTM3 SERPINB9 TNFAIP2 CREG1 CEP83 BCORL1 NEFH ABHD5 NARF RDH10 SLC16A1 ASMTL GFPT2 GMDS GTF2B PIK3R3 MARCHF3 EIF4A3 COMP CPEB3 INTS6 FXR1 GPHN MORC4 NDRG1 BAIAP2 PNP SLC12A2 BNIP3 AGTR1 POR ENGASE ADGRE2 ITPR1 TP53 ZNF844 PFKFB3 ARG2 SLC6A8 ERN1 DOCK4 PCDH10 TNIK TUBB2B
Column: JVI.01399-20-sd006.xlsx-blue_cluster-Unnamed_1
Caption: Supplemental file 9

Genes (174): DYNLL2 SERTAD1 KLHL21 RRP15 IDI1 APLF PHF8 PDHX BMP2 ELOC MARCKSL1 BTG2 IRS2 RPS23 PTPN4 SRSF2 DENND4A MAP3K13 ZNF589 KBTBD8 DNAJA4 GADD45B HIBCH LAP3 EMSY SLC25A4 HELZ ZCCHC4 EPHA2 PHLPP1 CNKSR3 CYCS GLUL SIK3 NUP160 KLF12 SART3 ZNF597 HUNK GTF2F2 SCAPER MAP3K8 CDK13 ING1 ZC3HAV1 CTH FRS2 RAB11FIP1 HDX TRMT11 IFIT2 UVRAG RGS2 PRPF40A VPS53 CWF19L2 DOCK9 MYLIP ATP9B PMAIP1 PPP4R3A ID4 SPATS2 LARGE1 TLK2 BTRC FBXO48 TANC1 PRR4 EIF4A2 H2AC25 CDKAL1 KIAA1191 ARHGAP32 BAIAP2L1 RAP1A ERCC8 C9orf85 HBS1L SGK1 PHLDA2 MBTD1 UBR3 NUP35 EIF4E GALK2 ZC3H12A MAGI1 CNOT4 IRF1 MTREX FZD8 PLCL2 WDR70 COP1 STAM CDC26 PHACTR4 SRSF7 SERINC5 YY1 TOB1 INTS6L USP15 ZNF418 NBPF14 RIOK3 PIK3CB NFKBIA FAM204A AMD1 OPHN1 HYCC2 SATB2 SAP18 TAF3 LFNG WDFY2 PRDM2 PPM1D CCNK GPHRA EXOC6B MYO1E RNGTT BCOR LGMN GPATCH2 MED29 ZNF79 TAX1BP1 DNAJA1 ELP4 CCNYL1 ACVR2A CERT1 TLK1 NOP56 PSPC1 KIN CDKN2B RBBP6 TDRP PTBP2 OAT SUGT1 KDM6A TENT5C VDR PDZD8 CCNL1 MKLN1 ZNF461 ARID4A ZSWIM6 LSM3 MFSD2A ACER3 ZNF14 PTCD3 FIGN ATOSA PRKCE ORC4 ZMYM2 MAP1LC3B ZNF92 IRX2 SENP6 USP6NL TBC1D22B FKBP5 ID2 EPAS1
Column: JVI.01399-20-sd006.xlsx-green_cluster-Unnamed_1
Caption: Supplemental file 9

Genes (565): NYNRIN IGFBP5 HSP90AA1 IGFBP4 SMPD1 NRP1 PTPRN FAM114A1 PPP1CA CHLSN LMNA COL6A3 PDCD1LG2 MGST3 MID1IP1 PDGFRB COL15A1 MMP2 A2M SLC35B2 VCP PODN S100A16 TMEM43 MYOF PYCR1 PGAM1 SLC22A17 PDIA6 ARPC1B TSPAN17 EDF1 PRDX5 PCDHGA11 AHNAK2 FADS2 NUDT22 CDIPT LY6E MFAP5 COL12A1 TCF3 ERGIC1 PLP2 ATP1A1 PRKCSH C1R SUN2 HINT1 EFEMP1 KRT19 MMP3 ITM2B FBLN2 P4HA2 BTBD6 BGN NUCB1 MET CANT1 PGAP3 ZER1 FXYD5 SEC61A1 H3C2 CKAP4 B4GALT2 COL5A1 COL3A1 VOPP1 ARHGAP1 MARCHF4 BCAP31 TIMP2 S100A11 PSG5 IMPDH1 PLPPR4 TMEM109 RPS19BP1 SULF1 CLEC11A FBLN1 TUBGCP2 C1GALT1C1 CHID1 CAPN1 TNFRSF11B HYOU1 SEZ6L2 PRDX4 YIPF2 ERLIN2 ATP2B4 BEX3 TLCD3A AHCY LAMC2 SIGMAR1 SLC45A4 LSM4 QPRT LAPTM4A TLN1 SYT11 FHL1 TMEM200A GPRIN1 P3H2 MYH9 SGCE LAMA4 SEMA3C DCHS1 CD82 MYH10 PPIB MVP CHI3L1 SHKBP1 MXRA5 PSPH ASNS SLC39A3 H2AC13 ANPEP TECR CUTA YIF1B MEGF8 CRYAB PKIG PLAT H2AC21 H2BC14 MAP1A APP APEH BRD3OS PTN TGM2 MAGEH1 FUCA2 CTSD COL4A1 PSMD2 DKK3 NFE2L1 MAGED2 TTYH3 NID2 ADAM15 CAV1 SDC3 MOXD1 ANXA1 THBS3 ACAN TSPAN4 NR2F6 MFGE8 MYL9 PCDHGA10 B4GAT1 GAA EMC10 SLC39A1 CD63 RPN1 CTSL LOXL1 TMPPE ALCAM MCM6 GSTO1 ABHD2 CD151 TMEM185B SPTBN1 SUMO3 AP1S1 TRAPPC1 VPS26B CTSK ANXA6 CANX SGSH GAS6 THBS2 JTB NRSN2 TSC22D4 CALU APOBEC3C PCDHGB4 RABAC1 MEGF6 EIF4G1 SLC29A1 PLD3 SDC1 TIMP1 NAT14 FKBP7 COL8A2 EFEMP2 SERPINB7 IQGAP1 MKI67 SLC19A1 TMEM9 WFS1 EIF4G3 ECE1 FKBP10 HSPB1 MBOAT7 AGTRAP ISOC2 SLC16A2 EIF5A COL16A1 H3C4 RHOC TMEM179B HSP90B1 MYADM DNASE1L1 COL5A2 MYO9B FSTL1 ENTREP3 SCARA3 CSRP1 HEXB EXTL3 DPYSL3 ASB5 SSBP4 NTM SCAMP4 ALDH1A1 TMED3 LTBP2 MSN MMP1 ITM2C LOX MCM5 BOK EXT2 GJA1 H2AC12 ACVRL1 LTBR DHCR7 PAICS TAGLN MRPS34 FKBP2 BACE1 MXRA8 MAN1B1 LRP10 SCAP SULF2 SEPTIN9 IGSF8 TUBB LMNB2 SCUBE3 FLNA CHST12 C1S CEMIP NACC1 LIMA1 CNN1 TMED10 SLC41A3 CD9 CSPG4 ERAL1 TNC COMT WARS1 CNTNAP1 DTYMK LYNX1 WFDC1 SIL1 TMEM97 IRAK1 OXTR TMEM219 TMEM129 DAP SLC7A11 COL1A2 MASP1 TUBA1A CDH2 HERC2 POMGNT2 LAMB1 LAMB3 P3H4 ALDH1L2 CERCAM OLFML3 C12orf75 LDHB COL4A2 TM7SF3 PBXIP1 CNN2 PLOD1 FGFRL1 GALNT6 SYNE2 COL6A2 OSMR TPM4 CDC42EP4 SLC2A4RG SV2A MYL6 NTN4 COL14A1 CAPG MPG WNT5B PIGT IFITM2 HMG20B LOXL2 LAMC1 TELO2 HMGA1 LGALS3BP NR1H2 RBBP7 S1PR3 PTGIS TRIM8 SFRP1 ZBED6 DAG1 ITGB1 STEAP3 GOLM1 ACOT13 NRP2 SLC39A7 FKRP PFN1 MATN2 CDCP1 CTSF EHD3 SIRPA DNASE2 PHB1 CREB3L1 MDH1 PHGDH GAPDH LXN HSPG2 MFAP4 FAM20C PBK SCARF2 RPL39L KDELR2 LOXL4 NCS1 H2AC8 SERPINF1 PDIA4 EIF4EBP1 GAS2L1 CHPF ITGA3 GM2A HSPA8 VCAM1 LRP1 RNH1 PXDN CLIC1 ACTA2 TINAGL1 H4C4 CTSB FITM2 FYCO1 SUMF2 HNRNPF G6PD WDR54 AP2S1 SEC13 LRP3 SLC2A1 HK1 LUM SCARB2 ENG FBN1 WNT5A TMEM184B PLOD3 CDH6 MBTPS1 NFE2L3 SERINC3 OLFML2A SCD AXL RANGAP1 H3C7 EMILIN1 CLU AHNAK PGM1 SLC44A1 ABCA2 L1CAM PCDHGC3 CD276 CALM3 STMN3 SSR2 POGLUT3 KDELR3 NECTIN2 OAF APCDD1L TCEAL9 ARSA PRRC2A LTBP4 TGOLN2 TLE5 CLSTN1 TPP1 ADGRA2 COL11A1 COL8A1 CDC42BPB SELENON GBA1 CYBA EPRS1 ITGA11 COL6A1 HECTD1 SLC25A5 CLTC PLXNB2 DPYSL2 TXNDC5 NLGN2 GPX8 ACTG2 PCOLCE KANK2 WNT2 PCNX3 TXN CHPF2 FBLIM1 PSMB5 BACE2 TOR1A ALPL P3H1 CRAT F2R COL1A1 ITGB5 PITX1 PTPRF CCDC80 SERPINE1 FKBP9 SPARC REPIN1 DHCR24 HTRA1 ACTN1 MCM7 TOMM34 ANGPTL2 MDK SLC44A2 ELK3 PTPRS GPAA1 WBP2 HUWE1 OS9 SRPX2 ACAA2 ARSI NCLN KCTD15 HSPA5 SUSD5 SLC1A4 AP2A1 MAGED1 CD99L2 KIAA2013 PRNP AEBP1 GPC1 SURF4 RTL8C VEGFB DCN SERPINH1 DRAP1 LAMB2 ANKH ICMT FN1 KCNIP3 IGFBP6 GRN MMP14 RRAGA MYLK NUCB2 PKM PCDHGB7 FURIN GSN CYB5R3 DYNC2I2 CTSZ DARS2 RCN3 ITGA4 UBA1 GALNT5 SERPINB6 SLC6A6 ITGB3 SLC38A10 H6PD CNP ECM1 LIPA FAT1 MRC2 RAB1B SVEP1 ALDOA GNB2 PDIA3 EPHB6 THY1 FLNC
Column: JVI.01399-20-sd004.xlsx-vhs-dep_transcriptionally_down-Unnamed_1
Caption: Supplemental file 9

Genes (150): COL6A2 TMEM9 ACTA2 RTL8C STEAP3 SERPINB7 EHD3 ANGPTL2 COL6A3 RBBP7 KDELR3 LOXL1 ANXA1 WFS1 AP2S1 PTPRN ALCAM KCTD15 PXDN NFE2L1 SPTBN1 THBS2 IGFBP5 MFAP5 ASB5 CHID1 PPP1CA PGAM4 FKBP7 SERPINE1 CD99L2 MYL9 FBLN1 DCN ITM2B SLC16A2 CLSTN1 BGN OAF ICMT MYOF SCARB2 LY6E COL11A1 MYH9 MAP1A BCAP31 ALPL TLE5 COL3A1 LAMC1 MMP1 SCARA3 COL8A1 FN1 FAM20A ATP1A1 SLC44A2 SLC6A6 TIMP2 CD82 FITM2 S100A11 LAMB1 SPARC COMT CAPG SERPINH1 WFDC1 SCUBE3 FKBP10 NRP1 HNRNPF ATP2B4 MYLK HEXB FSTL1 PTPRS GPC1 RPN1 ELK3 CEMIP COL16A1 SFRP1 HMGA1 CREB3L1 CLU VOPP1 LDHB MASP1 PDIA6 PFN1 PRDX4 DKK3 TUBA1A MAGED1 COL5A2 CSPG4 CRAT SIRPA EFEMP1 COL1A1 SGCE OLFML2B SERPINF1 MAGED2 CKAP4 TUBB DTYMK COL4A2 LOX SLC25A5 ACTN1 FBLIM1 FLNA LUM GJA1 TGM2 FHL1 BTBD6 TPBG ITGB1 THY1 PGAM1 ANPEP HMG20B CALU SULF2 PLD3 COL5A1 MAGED4B FBN1 GPX8 FAM114A1 HSPA5 COL6A1 PRKCSH FUCA2 COL1A2 LAPTM4A CAV1 MXRA5 SMPD1 SYNE2 HSP90B1 GM2A RRAGA FBLN2 NCLN LAMA4
Column: JVI.01399-20-sd003.xlsx-S4_Dataset-Unnamed_1
Caption: Supplemental file 9

Paper: PMC7925104
